Paper: PMC7276426
Gene lists read by software from the paper's tables and supplementary files (Rummagene). Names were converted to human gene symbols, whatever the organism studied; row order is not kept.

Column: main.nxml--Gene_symbol
Genes (48): HSPA5, CHEK2, RAD50, MDM2, NOS2, TNFSF10, CYP1A1, NFKB1, UNG, ANXA5, CDKN1A, EGR1, CCL4, HSPA1L, HSPA2, HSPE1, SERPINE1, CYP7A1, FMO1, XRCC2, BCL2L1, DDIT3, IL1B, CCNC, CASP10, HMOX1, IL6, TNFRSF1A, LTA, HSPA6, FASLG, GSTM3, ERCC1, UGT1A4, TNF, GADD45A, PCNA, DNAJB4, CASP8, DNAJA1, CCL21, CYP2E1, HSPA8, ATM, CSF2, CCL3, HSPD1, HSPA1A
